Paper: PMC11131360
Source: Rummagene, which extracts columns of genes from supplementary tables. Genes are given as human symbols even where the study used another organism, and not in the table's order.

Column: CTM2-14-e1724.nxml-TABLE_1-Unnamed_0
Genes (12): ATP7B, CCS, COX11, COX17, CP, CYBRD1, LOX, SCO1, SCO2, SLC31A2, SOD1, STEAP1
